Gene lists read by software from the paper's tables and supplementary files (Rummagene). Names were converted to human gene symbols, whatever the organism studied; row order is not kept.

Genes (92): SLC2A13 ATP6V0D1 SLC1A3 CAMK4 CADM2 ATP6V0C SLC8A1 SLC9A6 COL21A1 EIF3F CAMKK2 NCAM1 ATP6V1A SLC30A3 COL1A2 NCS1 ATP6V0A1 NEGR1 APOA1 MAPK8IP3 FN1 CADM4 COL8A2 CEACAM8 ATP6V1B2 ATP6V1H PDE1B ATP6AP1 CAMK2A MAPK10 NCAM2 EIF3I ATP6V1D SLC30A9 MMGT1 HLA-DQA1 NPTX1 OPCML SLC39A14 CAMK1 SLC1A2 APOB SYN1 ATP6V1C1 EIF4H APOA4 MPO CEACAM6 SLC6A1 SLC8A2 CALM1 SLC7A14 CEND1 MAPK1 SLC6A17 PDE1A NRCAM CAMSAP3 HEPACAM COL1A1 HLA-B EIF4B HLA-DRB1 ATP6V1G2 COL15A1 GPM6A ATP6V1E1 EIF3B APOL1 SLC7A10 EIF5B COL14A1 SYN3 SLC6A11 EIF3G EIF2B1 CAMKK1 PREX1 ATP6V1F L1CAM ATP6V1G1 CD74 CAMK2B CAMK2G EIF3A EIF3L PECAM1 SLC1A4 MAPK3 SYN2 CDH2 CHL1
Column: 13059_2026_4125_MOESM2_ESM.xlsx-Original_results-Gene_name; 13059_2026_4125_MOESM2_ESM.xlsx-Original_results-Gene_name

Paper: PMC13292323
